Paper: PMC8059806 (part 37 of 52)
Gene lists read by software from the paper's tables and supplementary files (Rummagene). Names were converted to human gene symbols, whatever the organism studied; row order is not kept.

Column: pone.0249406.s001.xlsx-2433-Unnamed_2
Genes (1832): AAMP, AARD, AARSD1, ABAT, ABCA3, ABCB8, ABCC3, ABCD1, ABCF2, ABCG2, ABHD16A, ABHD17A, ABHD8, ABLIM2, ABR, ACAP1, ACAP3, ACE2, ACHE, ACIN1, ACO2, ACOT7, ACP3, ACSF3, ACSL1, ACSS2, ACSS3, ACTL6B, ACTR1A, ACVRL1, ADAM19, ADAMTSL2, ADAMTSL4, ADAR, ADCY7, ADGRB2, ADGRD1, ADGRG7, ADIPOR2, ADRM1, AFF1, AFMID, AGAP2, AGGF1, AGK, AGO2, AGPAT1, AGT, AGTRAP, AIFM3, AIP, AKAP10, AKAP4, AKAP6, AKT1S1, ALDH1L1, ALDH3A2, ALDH5A1, ALDH7A1, ALDOC, ALG12, ALKBH1, ALOX12, ALPL, AMD1, AMIGO1, AMMECR1L, AMN1, ANAPC11, ANAPC15, ANGEL1, ANGEL2, ANGPTL4, ANK3, ANKH, ANKRD40, ANKRD52, ANKRD65, ANP32A, ANP32E, ANTXR1, ANTXR2, ANXA8, AP1B1, AP1S1, AP3D1, AP3M2, AP3S2, AP5B1, APBB1, APEX1, APH1A, APLNR, APOBR, APOF, APOLD1, APRT, AREL1, ARF1, ARFGAP2, ARFRP1, ARHGAP1, ARHGAP25, ARHGAP4, ARHGDIA, ARHGDIG, ARHGEF11, ARHGEF16, ARHGEF2, ARHGEF5, ARHGEF7, ARL13A, ARL2, ARL5A, ARMC7, ARPC5L, ARPP21, ARRB1, ARRB2, ARRDC2, ARRDC4, ARSB, ASAP1, ASB16, ASH1L, ASPH, ASPHD2, ATF3, ATF6B, ATG13, ATG4B, ATG7, ATG9A, ATOH8, ATP13A1, ATP13A2, ATP1A1, ATP1A2, ATP2A2, ATP2A3, ATP2B3, ATP6V0A1, ATP6V0C, ATP6V0E2, ATP6V1G2, ATXN7L3, ATXN7L3B, AXIN2, AXL, B3GALT4, B3GAT1, B3GAT3, B3GNT3, B4GALNT1, B4GALNT3, B4GALT1, B4GALT2, B4GALT6, B4GALT7, BABAM1, BACE1, BAIAP2L2, BANF1, BCAT2, BCL2L1, BCL2L13, BCL3, BEND3, BEST1, BEX5, BFSP2, BGN, BLCAP, BLOC1S6, BOD1L1, BPGM, BRMS1, BRSK1, BSDC1, BSG, BUD23, C19orf44, C1QB, C1QTNF1, C1QTNF3, C2CD2L, CABYR, CACNB3, CADM2, CADM3, CALB2, CALCOCO1, CALHM4, CAMK1G, CAMK2A, CAMK2N2, CAMSAP1, CAMSAP3, CAMTA2, CAPN13, CAPN15, CAPN2, CAPN3, CAPN5, CAPNS1, CAPZB, CARD6, CARMIL3, CARNS1, CASC3, CASKIN2, CASP9, CASR, CAST, CAVIN1, CBLN2, CBLN3, CBX5, CBX6, CC2D1B, CCDC102A, CCDC106, CCDC120, CCDC17, CCDC24, CCDC70, CCDC85C, CCDC9, CCDC92, CCDC97, CCK, CCKBR, CCL1, CCL17, CCL25, CCM2, CCND3, CCNG2, CCNI, CCNL2, CCR1, CD14, CD151, CD177, CD247, CD28, CD33, CD37, CD47, CD52, CD93, CD99, CD99L2, CDA, CDC23, CDC25B, CDC40, CDC42BPG, CDC42EP2, CDC42EP4, CDCA7L, CDH3, CDHR1, CDIPT, CDK10, CDK16, CDK18, CDK2, CDK2AP2, CDK3, CDKAL1, CDKN1A, CDKN2AIP, CDKN2B, CDR2, CDRT4, CDS2, CDSN, CDYL, CEACAM19, CENPI, CEP104, CEP250, CEP70, CERS2, CERS3, CFL1, CFP, CGN, CHAD, CHCHD10, CHCHD6, CHD2, CHD3, CHERP, CHMP1A, CHMP4B, CHMP6, CHMP7, CHRM4, CHRND, CHST13, CHST15, CHURC1, CIAO3, CINP, CIRBP, CISH, CLASP1, CLCN7, CLDN18, CLDN2, CLDN5, CLIC1, CLIC3, CLIP1, CLSTN1, CLSTN3, CLTB, CMIP, CMPK1, CMTM4, CMTM7, CNBP, CNN1, CNOT4, CNOT9, CNP, CNPY2, COG8, COL1A1, COL26A1, COL2A1, COL4A1, COL6A1, COL6A2, COL7A1, COLGALT1, COMMD7, COPS7A, COPS8, COPZ1, COQ9, CORO1B, CORO2A, CORO6, COX10, COX19, COXFA4L2, CPLX2, CPM, CPNE2, CPOX, CPQ, CRABP2, CREB3L3, CRELD1, CRHR2, CRIP1, CRISPLD2, CRMP1, CRP, CS, CSDC2, CSK, CSMD3, CSNK1G1, CSNK1G3, CSRP1, CST7, CSTF1, CTCFL, CTDSP1, CTHRC1, CTNND1, CTNS, CTSA, CTSB, CTSD, CTU2, CUEDC1, CUX2, CXCL13, CXXC5, CYB561, CYB561A3, CYB561D2, CYB5R1, CYP2R1, CYP4A11, CYTH4, DAGLB, DAP, DAZAP2, DBH, DBN1, DBNDD1, DBNL, DCAF12, DCAF7, DCLK1, DCP1A, DCTD, DCTN2, DCXR, DDAH1, DDHD1, DDHD2, DDI1, DDR1, DDX11, DDX31, DDX3X, DDX41, DECR2, DEDD, DEDD2, DENND1A, DENND4C, DERL3, DES, DEXI, DGAT2, DGKQ, DHCR24, DHPS, DHRS11, DHRS12, DHRS4, DIABLO, DIPK1C, DIRAS2, DKC1, DLG3, DLG4, DLGAP3, DLX3, DLX4, DMTN, DMWD, DNAH11, DNAJB5, DNAJC11, DNAJC14, DNAJC30, DNAJC5, DNALI1, DNASE1L2, DNM1, DNTT, DNTTIP1, DOK1, DOK2, DPF1, DPH1, DPM2, DPP9, DPPA3, DPYSL5, DQX1, DRAP1, DRC1, DRC4, DRD2, DRG2, DSG3, DSP, DTNA, DTNB, DTX1, DTX3, DUOXA1, DUS1L, DUSP10, DUSP14, DUSP22, DUSP9, DYRK1B, ECE1, ECE2, EDC4, EDN2, EDNRA, EEF1A2, EEFSEC, EEIG1, EEPD1, EFHD2, EFNA2, EFNA3, EFNB2, EFS, EGFR, EGLN3, EGR4, EHD2, EID1, EIF2AK1, EIF4A2, EIF4EBP1, EIF5A, ELAVL4, ELF4, ELMO1, ELMO3, ELMOD1, ELOA, ELOF1, ELP3, EMG1, EMILIN1, EMILIN2, ENO2, ENTPD2, EPB41, EPM2A, ERGIC1, ERGIC3, ERI3, ERLIN2, ERRFI1, ESAM, ESYT2, ETV4, ETV6, EVC2, EVI5L, EXOC3, EXT2, EXTL1, EYA2, EZH1, F8, F9, FAAH, FADS2, FAM110A, FAM117A, FAM117B, FAM13A, FAM167A, FAM234A, FAM3A, FAM50A, FAM78A, FARP1, FARSA, FASN, FBF1, FBH1, FBRS, FBXL22, FBXL3, FBXO2, FBXO21, FBXO31, FBXO36, FBXO44, FBXO47, FBXO9, FCER1G, FCHSD1, FECH, FEM1A, FEZF2, FGD1, FGD2, FGD5, FGFR1, FIS1, FITM2, FIZ1, FKBP4, FKBP8, FKRP, FLNB, FLOT1, FMNL3, FMO5, FN3KRP, FNDC1, FNDC4, FOSB, FOXJ2, FRMD8, FRS3, FSCN1, FSTL3, FTO, FUCA1, FUZ, FXYD1, FXYD6, FXYD7, FZD6, GAB3, GABARAPL1, GABBR1, GABRA5, GADD45B, GAL3ST1, GAL3ST3, GAL3ST4, GALNT14, GALNT16, GATA2, GATA4, GATAD2A, GBA2, GBGT1, GCNT1, GEMIN7, GFOD2, GGA1, GHDC, GIGYF2, GINS4, GIPC1, GIT2, GJB2, GJC2, GLCE, GLRX5, GLS2, GLTP, GLYR1, GMDS, GMFG, GNA15, GNAI2, GNAT1, GNB3, GNG11, GNG4, GNG7, GNPTG, GOLGA7B, GOLM2, GOSR2, GPC1, GPM6B, GPR37L1, GPR62, GPS1, GPX3, GRAP, GRB10, GRIFIN, GRINA, GRN, GRPEL2, GSTM2, GSTM4, GTF2H5, GTF3C1, GTPBP1, GUK1, H1-0, H1-4, HACD3, HAL, HAPLN1, HARBI1, HAUS8, HBEGF, HDAC7, HDGFL1, HEY2, HEYL, HHEX, HIF3A, HIPK4, HLCS, HLX, HM13, HMBOX1, HMBS, HMG20A, HMG20B, HMGA1, HMGB1, HNRNPUL1, HOMER1, HOXA4, HOXB2, HOXB4, HOXC4, HPCA, HPCAL1, HPCAL4, HPN, HPS1, HPS4, HS6ST1, HSD11B2, HSD17B8, HSP90B1, HSPA12B, HSPA4, HSPB6, HSPBP1, HYAL2, ICAM5, IER2, IFI27, IFITM10, IFITM5, IFNAR2, IFRD2, IFT20, IGF2, IGF2BP1, IGFBP2, IGFBP5, IGLL1, IGSF8, IHH, IKBKB, IL10RB, IL12RB1, IL17F, IL1RN, IL21R, IL2RA, IL37, IMP3, IMPDH1, INPP5K, INPPL1, INSIG1, INTS3, INTS4, IPO11, IQCE, IRAK1, IRAK2, IRF8, ISG20L2, ISL2, ITCH, ITFG2, ITGA11, ITGA2B, ITGA3, ITGA7, ITGB2, ITGB4, ITIH4, ITIH5, ITPKC, ITPR3, ITPRIP, ITSN1, JAK1, JAM3, JCAD, JOSD1, JTB, JUNB, KAT7, KBTBD4, KCNAB1, KCNC4, KCNE5, KCNH3, KCNIP2, KCNJ10, KCNJ2, KCNMB4, KCNN4, KCTD10, KCTD15, KCTD2, KCTD20, KCTD9, KDM4B, KDR, KIF17, KIF18B, KIF3C, KIT, KLC2, KLF11, KLF12, KLF6, KLHDC1, KLHL17, KLHL18, KLHL21, KLHL29, KPNB1, KPTN, KRT14, KRT222, KRT36, KRT5, KRT7, KRT71, KRT74, KRT78, KRT79, KRT80, KRT82, KRT86, KRTAP10-8, L1CAM, LALBA, LAMA5, LAMB3, LAMP5, LAMTOR3, LANCL2, LARP1, LARS2, LASP1, LAT, LBH, LCN2, LDB3, LDHD, LDLR, LEF1, LENG8, LEP, LEPROT, LHFPL4, LHPP, LHX2, LHX3, LHX5, LHX9, LIF, LIMA1, LIN7B, LLGL1, LLGL2, LMX1B, LOXL2, LPAR5, LPCAT4, LPL, LPXN, LRATD1, LRATD2, LRRC10, LRRC71, LRRK1, LSM4, LSS, LY6D, LY6E, LY6G5B, LYNX1, LYPD3, LZTR1, LZTS2, LZTS3, MAD2L2, MADD, MAF1, MAFG, MAG, MAGED1, MAGI3, MAGIX, MALL, MAMSTR, MAN2A2, MANBA, MANBAL, MAOB, MAP1LC3B, MAP2K3, MAP2K4, MAP3K11, MAP3K12, MAP3K13, MAP3K14, MAPK12, MAPK3, MAPK8, MAPK8IP1, MAPK8IP3, MAPKAP1, MAPKAPK3, MAPRE3, MARCHF8, MARVELD3, MAT1A, MAVS, MBLAC1, MBP, MCAM, MCAT, MCM3, MCOLN1, MCRIP1, MDFIC, MED15, MED22, MED27, MED9, MEF2D, MEIG1, MEIS3, MEOX1, METTL21A, MEX3C, MFAP2, MFAP3, MFAP4, MFGE8, MFN2, MGAT4B, MGRN1, MICU1, MID1IP1, MIEF1, MIER1, MIER2, MINK1, MKS1, MLLT11, MLPH, MLST8, MMP15, MMP2, MOB3C, MOCS1, MOCS2, MON1B, MPP1, MPP2, MPV17L, MPZ, MRAP2, MRAS, MRC2, MRFAP1, MROH1, MROH6, MRPL36, MRPL40, MRPL49, MRPL52, MRPL53, MRPL54, MRPS27, MRS2, MSN, MTA3, MTFR2, MTMR14, MTMR3, MTSS1, MUC1, MUL1, MUS81, MXD1, MXRA8, MYADM, MYADML2, MYF5, MYH14, MYH9, MYL12B, MYL2, MYL9, MYO10, MYO1A, MYO1C, MYO1D, MYOD1, MYOZ1, NAA60, NAALADL1, NAB2, NACC1, NAGA, NAIF1, NAPA, NAPG, NARF, NAT9, NCALD, NCAN, NCAPG2, NCDN, NCF1, NCF2, NCK2, NCKIPSD, NCMAP, NCOA5, NCOR2, NDE1, NDEL1, NDRG4, NECAB2, NECAB3, NECAP2, NETO1, NEU1, NFASC, NFKB1, NFKBID, NGEF, NGFR, NHERF1, NHERF2, NICN1, NID1, NIPAL2, NIPSNAP2, NKD1, NKX2-2, NLGN2, NLRP5, NMNAT2, NOB1, NOL10, NOL12, NOL6, NONO, NOSIP, NOXA1, NPAS4, NPEPL1, NPNT, NR2F2, NR4A1, NRF1, NRGN, NRIP3, NRSN1, NRSN2, NTF3, NTNG2, NUCKS1, NUDT16L1, NUDT4, NUDT5, NUDT7, NUMBL, NUP153, NUP214, NUPR1, NWD1, NXT2, OAF, OBSL1, OCIAD2, OGFR, OLFML2B, OPA3, ORMDL1, ORMDL3, OS9, OSBP, OSBP2, OSR1, OTUB2, OTULIN, OVCA2, OVGP1, OXTR, P2RX3, PACSIN1, PADI1, PAK1, PALM2AKAP2, PANK3, PANX2, PAOX, PAQR4, PAQR9, PARD6G, PARP11, PATL1, PATZ1, PAX5, PCBP4, PCDHGC3, PCGF2, PCID2, PCIF1, PCK2, PCMTD1, PCSK7, PDE1B, PDE2A, PDE6G, PDF, PDGFB, PDGFRA, PDLIM7, PDRG1, PDXDC1, PDXK, PEA15, PEBP1, PEBP4, PEF1, PEX14, PEX19, PEX5, PEX6, PFKFB3, PFKFB4, PFKL, PFN1, PFN2, PGAP3, PGAP4, PGF, PGPEP1, PGS1, PHACTR4, PHC2, PHF13, PHF2, PHF8, PHKG2, PHPT1, PHYHIP, PI4KB, PIGR, PIGS, PIGT, PIK3CG, PIK3IP1, PIK3R2, PIM2, PIN1, PIP5K1A, PIP5K1C, PIPOX, PISD, PITPNA, PKIG, PKM, PKN3, PLA2G15, PLA2G2A, PLA2G2F, PLA2G5, PLAC9, PLAU, PLCB3, PLD3, PLD4, PLEKHA6, PLEKHB1, PLEKHG3, PLEKHG5, PLEKHO2, PLPP7, PLPPR2, PLTP, PLXNB2, PM20D1, PMF1, PMM2, PNKD, PNKP, PNMA2, PNMA8A, PNPLA2, PNPLA6, PNRC2, POLD3, POLE3, POLR1A, POLR1G, POLR2E, POLR3A, POLR3GL, POLR3H, POMGNT1, POMT1, PON2, PON3, POP5, PPARGC1A, PPM1N, PPP1R13L, PPP1R14C, PPP1R18, PPP1R35, PPP1R37, PPP1R3F, PPP2R1A, PPP2R5B, PPP2R5C, PPP5C, PPP6R1, PRAF2, PRAME, PRDM1, PRDX2, PRELP, PRG3, PRKAA1, PRKAG3, PRKCA, PRKCG, PRKCSH, PROCA1, PRPH2, PRPS1, PRR15L, PRR3, PRR5, PRRG2, PRRT1, PRUNE1, PSAP, PSD, PSEN2, PSMB8, PSMD11, PSMD8, PSMF1, PSRC1, PSTPIP1, PTBP1, PTCH1, PTCH2, PTER, PTGDR, PTGIS, PTMS, PTPA, PTPN18, PTPN5, PTPN7, PTPRCAP, PTPRF, PTPRN, PTPRS, PTPRU, PYCR1, PYGM, PYGO2, QDPR, QSOX1, R3HDM4, RAB11FIP5, RAB15, RAB26, RAB35, RAB37, RAB3A, RAB3IL1, RAB40C, RAB4B, RAB5C, RAB6B, RAB7A, RAB7B, RAB8A, RABGGTA, RABL2B, RAC2, RAD1, RAD23A, RAD9A, RADIL, RADX, RALGAPB, RALY, RAMP3, RANBP10, RANBP9, RAP1GAP, RAPGEF2, RARA, RARG, RARRES2, RASAL3, RASD2, RASGEF1B, RASSF5, RBFOX3, RBM18, RBM43, RBMS2, RBP1, RBP2, RBPMS2, RCAN1, RCC2, RCE1, RCN3, RCSD1, RECQL5, REEP6, RELT, RETREG2, REXO1, RFC5, RFTN1, RFX1, RFX2, RFX4, RGS14, RGS16, RGS19, RHBDD1, RHBDL1, RHBG, RHCG, RHEB, RHOF, RHOG, RHOJ, RHOT2, RILPL1, RIMS2, RIN1, RIN3, RIPK4, RNASEH2A, RNASET2, RND1, RNF145, RNF168, RNF185, RNF187, RNF43, RNF44, RNPS1, ROGDI, RPA1, RPH3A, RPH3AL, RPL29, RPL35, RPL3L, RPP25L, RPP30, RPRD1A, RPS6KA1, RPS6KA2, RPS6KA4, RPS6KA5, RPUSD1, RRAS, RTF1, RYR1, S100A14, S1PR2, S1PR3, SAE1, SAMD4B, SAPCD1, SAR1B, SARM1, SARS2, SAYSD1, SBDS, SCAMP3, SCAMP4, SCAMP5, SCARA5, SCARB1, SCG3, SCN4B, SCRN1, SCUBE1, SCYL3, SDC3, SDHAF1, SEC31B, SELENON, SELPLG, SEMA4F, SEMA4G, SEPTIN1, SEPTIN5, SEPTIN8, SERPINB2, SERPINB9, SERPINE1, SEZ6, SF3A1, SFN, SFRP1, SFRP2, SFTPA1, SFTPB, SFXN2, SFXN3, SGCA, SGCB, SGSM1, SH2D3C, SH2D6, SH3GL1, SHB, SHKBP1, SHMT2, SIDT2, SIGLEC1, SIRPA, SIRT6, SIT1, SIX3, SKA3, SKIC2, SLC12A4, SLC12A5, SLC12A7, SLC13A3, SLC13A4, SLC17A7, SLC17A9, SLC19A1, SLC1A2, SLC20A2, SLC22A5, SLC22A7, SLC25A11, SLC25A17, SLC25A19, SLC25A22, SLC25A24, SLC25A27, SLC25A29, SLC25A34, SLC25A39, SLC25A41, SLC25A44, SLC26A6, SLC27A4, SLC28A1, SLC2A11, SLC2A12, SLC30A2, SLC33A2, SLC34A1, SLC35A2, SLC35A4, SLC35E2B, SLC37A2, SLC38A10, SLC38A3, SLC38A7, SLC39A1, SLC39A14, SLC39A9, SLC3A2, SLC43A2, SLC44A2, SLC46A1, SLC48A1, SLC4A11, SLC4A2, SLC4A3, SLC6A1, SLC6A15, SLC6A9, SLC7A10, SLC7A6, SLC7A8, SLC8B1, SLC9A5, SMARCC2, SMARCD3, SMG5, SMG7, SMG9, SMO, SMYD1, SMYD5, SNAI1, SNAPIN, SNCB, SND1, SNF8, SNRPA, SNTA1, SNU13, SNX19, SNX20, SNX9, SOBP, SORBS3, SORL1, SOX15, SP140L, SP2, SP7, SPAG11B, SPATA2, SPATA2L, SPATA6L, SPATA7, SPDEF, SPG7, SPI1, SPIN1, SPMIP8, SPN, SPNS3, SPOCK2, SPON1, SPPL3, SPRY2, SPRY4, SPSB1, SPSB2, SPSB3, SPSB4, SPTBN2, SRD5A1, SREBF1, SRPK3, SRSF2, SRSF6, SSBP3, SSNA1, SSR3, ST13, ST14, ST3GAL1, ST3GAL3, ST7, ST8SIA6, STAC, STARD5, STARD7, STAT3, STIM1, STK10, STK11IP, STK16, STK38, STMN2, STMN3, STPG1, STS, STUB1, STX1A, STX1B, STXBP1, STXBP6, SULT2A1, SULT4A1, SUMO2, SUMO3, SURF6, SUSD2, SUV39H1, SV2B, SYNDIG1, SYNGAP1, SYNGR3, SYNJ1, SYNM, SYP, SYT11, SYT13, TADA3, TAF8, TAGLN2, TAP1, TAPBPL, TARDBP, TAX1BP3, TBC1D10C, TBC1D20, TBC1D22B, TBCD, TBP, TBX6, TBXA2R, TCAP, TCEAL1, TCF7L2, TCL1B, TCN2, TCTA, TDG, TEAD2, TECR, TEKTL1, TENT4A, TFAP2C, TFCP2L1, TFE3, TFR2, TGFB1I1, TGFB3, TGFBRAP1, TGM2, TGM5, TGOLN2, TH, THAP2, THAP6, THBS1, THEM6, THSD4, THTPA, THY1, TICRR, TIMM17B, TINAGL1, TIPE1, TIPE2, TLE3, TLE5, TLNRD1, TLR9, TM4SF1, TM9SF4, TMBIM6, TMEM106A, TMEM109, TMEM120A, TMEM120B, TMEM125, TMEM129, TMEM138, TMEM161A, TMEM176B, TMEM182, TMEM184B, TMEM185A, TMEM187, TMEM213, TMEM222, TMEM229B, TMEM234, TMEM25, TMEM35A, TMEM43, TMEM63B, TMEM86B, TMEM92, TMPRSS2, TMT1B, TMX4, TNFAIP1, TNFSF12, TNFSF13, TNFSF9, TNK2, TNNI3K, TNNT1, TNS1, TNS4, TOB2, TOM1, TOMM22, TP53, TP53I3, TPK1, TPM2, TPM3, TPPP3, TPRKB, TPRN, TPSAB1, TRA2A, TRAF1, TRAF4, TRAIP, TRANK1, TRAP1, TRAPPC11, TRAPPC2L, TRARG1, TREX1, TRIB1, TRIM25, TRIM29, TRIM3, TRIM32, TRIM37, TRIM44, TRIM46, TRIM47, TRIP10, TRMT61A, TRMU, TRPV4, TSC22D1, TSC22D4, TSEN2, TSKU, TSNARE1, TSPAN1, TSPAN14, TSPAN4, TSPAN7, TSPEAR, TSPYL1, TSR2, TTC19, TTC22, TTC3, TTC9, TTC9C, TTLL11, TTLL12, TTLL4, TTYH2, TUBAL3, TUBB3, TUBB4A, TUBGCP4, TWIST2, TWSG1, TYK2, U2AF2, UBAC2, UBE2L3, UBE2L6, UBE2M, UBE2Z, UBL4B, UBLCP1, UBQLN3, UBR7, UCK1, UCN, UFSP1, ULK3, UNC13D, UNK, UPK3B, UQCC2, UQCRFS1, URAD, URB2, URGCP, URM1, UROS, USH2A, USP11, USP14, USP19, USP30, VAMP1, VAMP2, VASH2, VASP, VAT1L, VAV3, VCL, VDAC2, VIPR1, VIPR2, VLDLR, VMAC, VMP1, VPS11, VPS13D, VPS25, VPS26C, VPS35, VPS52, VPS9D1, VRK3, VSNL1, VSTM2L, VTI1A, VWA1, VWA3B, WARS1, WASF2, WASHC1, WBP11, WDR18, WDR45, WDR48, WDR81, WDR83OS, WFDC3, WNT11, WNT2, WWP2, XIRP1, XPO4, XPO7, YPEL1, YPEL3, ZACN, ZBTB21, ZBTB43, ZBTB6, ZC3H18, ZC4H2, ZCCHC24, ZDHHC5, ZDHHC8, ZDHHC9, ZFAND1, ZFAND3, ZFP36, ZFP36L1, ZFR, ZFYVE27, ZMAT2, ZMAT5, ZNF133, ZNF19, ZNF276, ZNF341, ZNF362, ZNF385A, ZNF48, ZNF512, ZNF521, ZNF526, ZNF532, ZNF567, ZNF583, ZNF592, ZNF653, ZNF655, ZNF668, ZNF688, ZNF691, ZNF740, ZNF750, ZNF777, ZNF829, ZNRF1, ZYX

Column: pone.0249406.s001.xlsx-2434-Unnamed_1
Genes (1304): AASS, ABAT, ABCG4, ABHD16A, ABHD17C, ABITRAM, ABR, ACBD4, ACBD7, ACLY, ACOT11, ACP2, ACP3, ACP4, ACTR1A, ACTR8, ACVR2A, ACVR2B, ADAMTS19, ADAMTS6, ADCK2, ADCYAP1R1, ADD2, ADGB, ADIPOQ, ADRM1, AGK, AGO2, AHCYL1, AHSA1, AIF1, AJUBA, AK3, AKAP3, AKAP4, AKR7A2, AKT1, ALB, ALDH4A1, ALDH5A1, ALDH7A1, ALKBH2, ALPK3, AMIGO1, ANGPTL1, ANGPTL2, ANKH, ANKMY2, ANKRD26, ANKRD27, ANKRD40, ANKRD46, ANKRD52, AOC3, AOX1, AP1S3, AP3M1, APBA2, APOF, APOL3, AQP4, ARCN1, ARFGEF1, ARG1, ARHGAP18, ARHGAP35, ARHGAP36, ARHGEF4, ARIH1, ARMC1, ARPP19, ARPP21, ARRB1, ARRDC2, ARRDC3, ARRDC4, ARSB, ART1, ASCL2, ASH1L, ATAD2, ATF3, ATF6, ATG14, ATG4A, ATG9A, ATP1B3, ATP2A2, ATP4A, ATP5IF1, ATP6V0A2, ATP6V1A, ATP6V1B2, ATP6V1E1, B2M, B3GNT2, BAALC, BAZ2A, BBOF1, BCKDHA, BCL2, BCL7B, BCORL1, BEST1, BHLHE41, BLOC1S5, BMPER, BORCS8, BRAF, BTBD19, BTC, BTK, C14orf119, C1GALT1C1, C1QB, C1QTNF6, C1R, C20orf173, C2CD2L, C4BPA, C5, C8A, CA1, CA14, CA8, CADM2, CALB1, CALB2, CALCOCO1, CALCOCO2, CAMK2A, CAMK2N2, CAMKK1, CAMSAP1, CAMSAP2, CAP1, CAPN11, CAPN15, CAPN3, CAPN5, CAPN7, CAPNS1, CAPZA1, CARHSP1, CASP3, CASQ1, CASR, CATSPERT, CAVIN1, CCAR2, CCDC136, CCDC146, CCDC152, CCDC3, CCDC92, CCK, CCL16, CCL22, CCL24, CCR7, CCT3, CD300LG, CD38, CD47, CD5, CD52, CD55, CDC42EP1, CDC42EP3, CDC6, CDCA7L, CDH12, CDH17, CDH23, CDK2AP2, CDKN1A, CEACAM1, CELSR2, CENPA, CENPC, CENPI, CENPM, CEP112, CERS3, CERS4, CERT1, CFL2, CHAD, CHD1, CHKA, CHMP3, CHMP4B, CHMP6, CHRAC1, CHRM4, CHRNA1, CHST4, CHUK, CHURC1, CIAO3, CIMAP1A, CIRBP, CISH, CITED4, CLCC1, CLDN1, CLDN15, CLDN16, CLEC2L, CLHC1, CLINT1, CLIP1, CLMP, CNGA3, CNN1, CNOT2, CNOT4, CNPY4, COASY, COL11A1, COL2A1, COL6A3, COL8A1, COL9A3, COLEC12, COLGALT1, COMMD7, COMMD8, COPB1, COPS7B, COQ8A, COQ9, COX19, CPEB3, CPEB4, CPLX2, CPLX3, CPO, CPPED1, CRCP, CREB1, CREBZF, CREG1, CRISP2, CRLS1, CRP, CRYAA, CSGALNACT1, CSMD3, CSTF2, CTCF, CTDSP2, CTNS, CTRC, CTSF, CTSK, CTTNBP2NL, CUEDC1, CWC25, CWC27, CXCL13, CXCR3, CXCR4, CXCR6, CYB5R5, CYP19A1, CYP2C18, DAZL, DBF4, DBNDD1, DBNL, DCTD, DDAH1, DDIT4L, DDN, DDX6, DENND11, DEPTOR, DET1, DEXI, DFFA, DFFB, DIABLO, DIP2B, DIRAS2, DIS3L2, DKK3, DLX1, DMP1, DMRTC2, DMXL1, DNAJB1, DNAJB2, DNAJC27, DNAJC30, DNAJC6, DNAJC8, DNASE1L2, DNMT3A, DOC2A, DOLPP1, DOP1B, DPAGT1, DPF2, DPH5, DPM2, DPYSL5, DSC1, DSTYK, DUOXA1, DUS4L, DUSP1, DUSP10, DUSP3, DYNLT3, ECE2, ECHDC1, EDC4, EDEM2, EDNRA, EDRF1, EEF1AKMT3, EEF1E1, EFCAB6, EFHD1, EGLN3, EGR1, EHBP1, EIF2S1, EIF5, EIPR1, ELAC1, ELAVL1, ELOVL3, EMCN, EMG1, ENDOD1, ENTPD2, EPB41L2, EPB41L3, EPHX4, ERBB3, ERCC6L2, ERI1, ERLIN1, ERLIN2, ERMN, ERRFI1, ESM1, ESYT2, ETV5, EXOC5, EXTL1, EXTL2, EYA3, F13A1, F2R, F3, F8, FA2H, FAABTP, FAHD2A, FAM13A, FAM162B, FAM177A1, FAM181B, FAM185A, FAM193B, FANCI, FBXL16, FBXL20, FBXO21, FBXO31, FBXO36, FBXO38, FBXO47, FECH, FEZ2, FGF2, FGF7, FIBIN, FKBP10, FKBP8, FLNB, FLRT3, FMNL3, FMO4, FMO5, FNBP1L, FNDC5, FOSB, FOXI1, FOXP2, FRMD4B, FRZB, FSTL1, FSTL3, FTO, FUBP3, FUCA1, FXR2, G3BP2, GABARAP, GABBR1, GALNT16, GARIN1B, GAS2, GASK1B, GATA2, GATA4, GATAD2A, GATB, GATC, GATD1, GCAT, GCNT3, GDAP1, GDAP1L1, GDI1, GDPD2, GEMIN5, GFPT2, GGT7, GGTA1, GHRHR, GIMAP1, GIMAP4, GIMAP7, GJA5, GJC2, GJC3, GLA, GLCE, GLIPR1L1, GMFB, GNAI2, GNB5, GNG10, GNG4, GNG7, GOLM2, GOLT1B, GORASP2, GOSR2, GPALPP1, GPATCH2, GPBP1, GPNMB, GPR173, GPR52, GPR6, GPR62, GPS1, GRAP, GRHL1, GRIPAP1, GRM7, GRPEL2, GSDME, GSG1, GSKIP, GSTA2, GTF3C2, GUCA1B, GUCY2F, GUK1, GYS1, H2BC3, HABP2, HACD3, HADHB, HAL, HAMP, HARBI1, HARS1, HARS2, HAUS5, HCLS1, HDAC8, HDGFL3, HDHD3, HECTD3, HECW2, HEMGN, HES2, HEY1, HEYL, HIF3A, HK1, HKDC1, HLA-DOA, HLA-DQA1, HLCS, HMGCR, HMGN4, HNF4G, HNRNPA1, HNRNPD, HNRNPF, HNRNPK, HOXB9, HPCAL4, HPS1, HR, HROB, HSD17B6, HSD17B7, HSPA12B, HSPA13, HSPA1L, HTR2A, IFFO1, IFI44L, IFT27, IFT38, IFT70A, IGF1, IGF2BP1, IGF2BP2, IGF2BP3, IGFBP4, IGFBPL1, IKBKE, IKBKG, IL1A, IL20RB, IL34, IMMP1L, IMPACT, INA, ING4, INPP5D, IRAG1, IRF8, ISL1, ITCH, ITGA5, ITGA8, ITK, ITLN2, ITM2C, ITPRIP, IVD, IZUMO3, JAK1, JPH1, KANK2, KCNC1, KCNE5, KCNIP2, KCNJ14, KCNJ15, KCNJ2, KCNJ8, KCNMB1, KCNMB4, KCTD1, KCTD7, KDM3A, KDM5C, KHDRBS3, KIAA1143, KIF15, KIF18B, KIF3C, KIF5B, KLF1, KLF4, KLHL13, KLHL18, KLHL27, KLHL8, KLK10, KMT5A, KPNB1, KRCC1, KRT31, KRT80, KRT85, KRTAP4-7, LAMA3, LAMP2, LAMP3, LAMP5, LANCL1, LAPTM4B, LAPTM5, LAT, LCP2, LEF1, LEPROT, LETM1, LGALS3, LGSN, LHFPL4, LHX8, LHX9, LIAS, LIX1, LNX2, LPAR3, LPCAT3, LPL, LRIF1, LRP10, LRP12, LRP2BP, LRP8, LRRC71, LSM1, LSM12, LSP1, LTA, LTBP3, LTBR, LY6H, LY9, LYN, LYPD4, LYPLA1, LYPLAL1, LYSET, LYSMD2, MAGEA11, MAL2, MAP3K1, MAP3K8, MAP7D1, MAPK3, MAPK8, MAPK8IP3, MAPRE3, MARCHF3, MARCKS, MAT2A, MBNL2, MC2R, MCAM, MCAT, MCL1, MDFIC, MDGA1, MED17, MEF2A, MEIS1, MEOX1, MET, METTL16, MFAP3, MFAP4, MFNG, MFRP, MGRN1, MIA3, MICALL1, MID1, MIF, MIGA2, MINDY3, MINDY4, MINK1, MIS12, MIX23, MMP16, MMP2, MOB3A, MOCS3, MOGAT2, MON1B, MOSPD2, MPL, MPZL1, MRAP, MRPL22, MRPL27, MRPL35, MRPL53, MRPL54, MRPS12, MRPS6, MRTFB, MSMO1, MSRA, MSX1, MTCH2, MTCP1, MTFR2, MTIF3, MTMR3, MTMR4, MTSS1, MUC13, MXD1, MYADML2, MYB, MYLIP, MYO1F, MYO7A, MYOD1, MYOZ3, MYPN, N4BP2L1, NAA50, NAP1L5, NAV1, NCBP1, NCOR2, NCS1, NDE1, NDRG4, NDUFAF1, NEIL1, NEK1, NEK4, NEUROD1, NFASC, NFIA, NFYC, NHP2, NID1, NIN, NIPSNAP1, NKAPL, NKG7, NKIRAS2, NLGN3, NLK, NMNAT2, NMT2, NMUR2, NNAT, NOL12, NOL6, NPPA, NR0B1, NR1I2, NR5A2, NRAS, NRBP2, NRSN2, NSA2, NSD3, NUDCD1, NUDT5, NUDT8, NUMA1, NUP210, NUP43, NWD1, OASL, OCRL, ODF4, OGFOD2, OPA3, ORC2, ORC3, OSBPL1A, OTULIN, OXTR, P2RY13, P3H4, PA2G4, PACSIN1, PAFAH2, PAK6, PALMD, PAN2, PANX2, PCDHA13, PCDHGC3, PCGF2, PCGF3, PCIF1, PCSK7, PDCL2, PDE6A, PDGFRA, PDHA1, PDK4, PDXDC1, PEAR1, PEG10, PEX11G, PEX13, PEX5, PFKM, PFN2, PGM2, PGPEP1, PGRMC2, PHACTR1, PHACTR3, PHACTR4, PHETA2, PHF3, PHLDB2, PHYHD1, PHYHIP, PI4K2A, PIGL, PIGM, PIGN, PIGS, PILRA, PIP4P1, PIP5K1C, PITX2, PKLR, PKN2, PLA2G12A, PLA2R1, PLAAT1, PLCL2, PLD3, PLD5, PLD6, PLLP, PLSCR4, PLXDC1, PLXNB2, PLXNC1, PMP2, PNCK, PNKD, PNMA2, PNMA8A, PNRC1, PNRC2, POFUT2, POGK, POGZ, POLR2C, POLR3E, POLR3K, POMGNT1, POMK, PON3, POSTN, PPARGC1A, PPCDC, PPFIA2, PPIB, PPIL1, PPP1R11, PPP1R13L, PPP1R16B, PPP1R35, PPP2R3A, PPP2R5C, PPP2R5D, PPP3R1, PRAF2, PRCC, PRDM1, PRDX6, PRELID3B, PRELP, PRICKLE1, PRKCG, PRKCSH, PRLR, PRMT5, PRNP, PROCR, PROP1, PRPF18, PRPSAP1, PRR15, PRR3, PRSS12, PRSS8, PRUNE1, PSEN1, PSMA6, PSMD4, PSME1, PSME3IP1, PSMG2, PTBP1, PTGDR, PTGIS, PTMA, PTPN5, PTPRK, PXMP4, PYCR1, PYCR3, PYGO2, PYROXD1, QPRT, R3HCC1, RAB15, RAB18, RAB26, RAB29, RAB33B, RAB35, RAB3C, RAB6B, RAD51B, RAD9B, RALGAPB, RANBP1, RAP1B, RAP1GAP, RASA2, RASD2, RASEF, RB1CC1, RBBP7, RBBP9, RBFOX3, RBL2, RBM23, RBM43, RCAN1, RCC2, RCCD1, RCSD1, RDH12, RDH13, RDX, REEP1, REEP3, REEP6, RERG, RETSAT, RFC5, RFX2, RHBDD1, RHOBTB2, RHOF, RHOJ, RHOU, RILPL1, RIMKLB, RING1, RIOK3, RIPK1, RIPOR3, RIT1, RLIM, RMND5A, RNASEH2A, RND3, RNF144B, RNF185, RNF217, ROBO1, ROGDI, RPAP1, RPAP2, RPP25L, RPS6KA3, RPUSD1, RRAGB, RRAGC, RRN3, RRP36, RSRP1, RTL8C, RTN1, RUBCNL, RUMY1, RUNX1T1, S100A1, S100A11, S100B, S100G, S1PR1, S1PR3, SACM1L, SALL2, SAMD8, SARM1, SATB1, SAV1, SCARB2, SCD, SCD5, SCLT1, SCML4, SCN4B, SCRIB, SEC22C, SEC23A, SEC31B, SEC61B, SELP, SEMA4A, SEMA4F, SEMA4G, SENP7, SEPTIN12, SEPTIN3, SEPTIN7, SERPINA5, SERPINF2, SERTAD4, SF3A1, SFRP1, SFRP2, SFTA2, SFTPA1, SFXN4, SGO1, SGPL1, SGTA, SH2D2A, SH3GL1, SHE, SHOC2, SIGMAR1, SIK2, SIK3, SIRPA, SIRT1, SIX1, SIX3, SKA2, SKAP2, SKIL, SLAMF7, SLC11A2, SLC12A4, SLC12A5, SLC13A4, SLC14A1, SLC15A3, SLC16A5, SLC16A6, SLC17A9, SLC18A2, SLC1A1, SLC1A4, SLC22A7, SLC24A2, SLC25A11, SLC25A12, SLC25A13, SLC25A25, SLC25A29, SLC25A35, SLC25A41, SLC25A51, SLC26A3, SLC28A3, SLC31A1, SLC35B1, SLC38A2, SLC39A12, SLC39A13, SLC39A3, SLC39A9, SLC43A2, SLC44A2, SLC46A2, SLC48A1, SLC4A7, SLC52A3, SLC6A1, SLC6A9, SLC75A1, SLC7A7, SLC9A1, SLC9A9, SLCO2B1, SLMAP, SLPI, SMAD5, SMG1, SMG5, SMG7, SNAI1, SNAPC5, SNCA, SNX27, SNX4, SNX7, SOBP, SORL1, SOSTDC1, SOX5, SOX6, SP140L, SP2, SP7, SPAG5, SPATA7, SPDL1, SPEG, SPIN1, SPN, SPON1, SPP1, SPRED1, SPSB4, SPTBN1, SPTBN4, SQOR, SRPK1, SS18L1, ST3GAL1, ST7, ST8SIA4, STAM, STAT1, STAU2, STC1, STING1, STK36, STK38, STMN2, STMN4, STMP1, STRADA, STRAP, STRBP, STX17, STX1A, STX1B, STXBP1, STXBP5, SUCLG2, SUPT6H, SUPT7L, SV2A, SVOP, SYNE1, SYNM, SYP, SYPL1, SYT4, SYT5, TAF8, TAPBPL, TBC1D10C, TBC1D4, TBPL1, TBXA2R, TCAF1, TCEANC2, TCF23, TCHP, TCN1, TCOF1, TCTA, TDP1, TDRD6, TECTB, TEK, TEKTL1, TENT5D, TERF1, TESPA1, TEX9, TF, TFAP2A, TFCP2L1, TFR2, THBD, THG1L, THNSL2, THPO, THUMPD2, TICAM2, TIMM9, TIPE1, TKTL1, TM4SF1, TM9SF1, TMBIM1, TMC8, TMED10, TMEM115, TMEM120A, TMEM120B, TMEM143, TMEM161B, TMEM170A, TMEM179B, TMEM213, TMEM215, TMEM218, TMEM220, TMEM229B, TMEM237, TMEM51, TMEM92, TMOD2, TMT1A, TNFAIP8, TNFRSF9, TNFSF18, TNK1, TNS4, TP63, TPK1, TPM2, TPM4, TRAF3IP2, TRAF3IP3, TRAF5, TRAPPC6A, TRIM52, TRIM6, TRIM9, TRMT13, TRPM2, TRPS1, TSEN15, TSEN2, TSKU, TSPAN11, TSPAN13, TSPAN33, TSPAN7, TSPYL4, TSR2, TST, TTC16, TTC39C, TUBG2, TULP3, TXNIP, TYK2, UBE2D1, UBE2D2, UBE2G1, UBE2Q2, UBE2V1, UBE2Z, UBE3A, UBL4A, UBR3, UBR7, UBTD2, UBXN2A, UBXN4, UEVLD, UGT8, UNC119, UPK1B, UPK3BL1, URI1, URM1, USH1C, USO1, USP12, USP27X, USP46, UTP11, UTP23, VBP1, VCL, VCP, VEGFB, VIM, VPS25, VPS26A, VPS36, VPS37A, VPS4B, VSIG4, VTI1A, VWA2, WASF2, WDFY4, WDR38, WNK4, XIRP1, YARS1, YARS2, YBX1, YBX2, YEATS2, YES1, YJU2B, YLPM1, YPEL5, ZCCHC10, ZCCHC3, ZDHHC5, ZDHHC9, ZFAND1, ZFAND5, ZFP36L1, ZFP64, ZKSCAN8, ZMYND8, ZNF19, ZNF2, ZNF236, ZNF266, ZNF304, ZNF346, ZNF350, ZNF500, ZNF554, ZNF583, ZNF75A, ZNRF2, ZRANB1, ZZZ3
